Paper: PMC8685337
Gene lists read by software from the paper's tables and supplementary files (Rummagene). Names were converted to human gene symbols, whatever the organism studied; row order is not kept.

Column: fcell-09-748269.nxml--Chemokine
Caption: CCL and immune cells infiltration using multivariable Cox proportional hazard model. As shown in **Table 4**  The cox proportional hazard model of chemokines CCL and six tumor-infiltrating immune cells in LIHC (TIMER)B_cellCD8_TcellCD4_TcellMacrophageNeutrophilDendriticCCL2CCL3CCL4CCL5CCL8CCL11CCL13CCL14CCL15CCL18CCL20CCL21CCL23CCL24CCL25CCL26CCL27CCL28
Genes (9): CCL14 CCL15 CCL18 CCL2 CCL20 CCL21 CCL23 CCL3 CCL5

Column: fcell-09-748269.nxml--Key_TF
Genes (9): IRF3 JUN NFKB1 REL RELA SPI1 STAT1 STAT3 STAT6

Column: fcell-09-748269.nxml--Unnamed_0
Genes (18): CCL11 CCL13 CCL14 CCL15 CCL18 CCL2 CCL20 CCL21 CCL23 CCL24 CCL25 CCL26 CCL27 CCL28 CCL3 CCL4 CCL5 CCL8
